Paper: PMC4537404
Gene lists read by software from the paper's tables and supplementary files (Rummagene). Names were converted to human gene symbols, whatever the organism studied; row order is not kept.

Column: v1.xml-Table_1-Gene_Name
Genes (9): PPIL2 PPIL1 CWC27 PPIL3 PPWD1 PPIE PPIH PPIA PPIG
